Paper: PMC5958817
Gene lists read by software from the paper's tables and supplementary files (Rummagene). Names were converted to human gene symbols, whatever the organism studied; row order is not kept.

Column: ol-15-06-8269.nxml--Target_gene_symbol
Caption: biological processes, among which 13 target genes were associated with tumor growth and progression (**Table II**)  microRNA-3065-5p target genes and their biological functionsEPT1HIPK1ITGA1MYBL1MYEF2NUFIP2PDP2RAB1ASPATA13SYPL1WASF3ZMYM6PCDH9
Genes (13): HIPK1 ITGA1 MYBL1 MYEF2 NUFIP2 PCDH9 PDP2 RAB1A SELENOI SPATA13 SYPL1 WASF3 ZMYM6
